Source: Rummagene, which extracts columns of genes from supplementary tables. Genes are given as human symbols even where the study used another organism, and not in the table's order.

Genes (11): IFNA1 IL18 IL1B IL6 IRF2 MAP3K5 MLKL RIPK3 ROS1 TLR2 TNF
Column: fimmu-13-951937.nxml--Inflammatory_signalling_molecules
Caption: pathways play an important role in the regulation of hematopoiesis ( Figure 1 , **Table 1**)  Inflammatory signalling in the mouse models with implication in the bone marrow failureIFNROSIRF2IFN-γIFN-γ, RIPK1Batf2TNFASK1TNFαRRIPK3TLRTLR2TLR4ROSTRIFTLR2TLR4TGF-βIL-1IL-6IL-18MLKL

Paper: PMC9403273
